Paper: PMC2922870
Source: Rummagene, which extracts columns of genes from supplementary tables. Genes are given as human symbols even where the study used another organism, and not in the table's order.

Column: v1.xml-Table_2-Gene; v1.xml-Table_3-Gene
Genes (19): CD82 CEBPG CLEC16A GNAT3 LHX5 LSP1 MRPS30 MYCL NEK10 NPAS2 PARD3 PPFIBP2 PRDM10 RAD51B RHBDF2 SLC4A7 STXBP4 TMTC2 TRIT1
